Paper: PMC11336146
Source: Rummagene, which extracts columns of genes from supplementary tables. Genes are given as human symbols even where the study used another organism, and not in the table's order.

Column: 11357_2024_1164_MOESM1_ESM.xlsx-Munka1-Gene_Symbol
Genes (86): ACTL6A ACTL6B ACVR1B ANGPTL4 AXL C3 C7 CCL2 CCL20 CCL3 CCL7 CCL8 CD9 CSF1 CST4 CTNNB1 CTSB CXCL1 CXCL10 CXCL2 CXCL3 EGF EREG ESM1 ETS2 FAS FGF1 FGF2 FGF7 GEM GOLGA4 HGF HMGB1 HRG ICAM1 ICAM3 IGF1 IGFBP3 IGFBP4 IGFBP5 IGFBP6 IGFBP7 IL10 IL15 IL2 IL32 IL6 IL7 IQGAP2 ITGA2 JUN KITLG MMP12 MMP14 MMP2 MMP3 NAP1L4 PAPPA PECAM1 PGF PIGF PLAT PLAU PLAUR PTBP1 PTBP2 PTGER2 PTGES RPS6KA5 SCAMP4 SCYL1 SELPLG SERPINB3 SERPINB4 SFPQ TBC1D8 TIMP2 TNF TNFRSF10C TNFRSF1A TNFRSF1B TRAPPC2 TUBGCP2 VEGFA VEGFC WNT16
